Paper: PMC10010056
Gene lists read by software from the paper's tables and supplementary files (Rummagene). Names were converted to human gene symbols, whatever the organism studied; row order is not kept.

Column: nihms-1874255.nxml--Putative_DNA_Sensor
Genes (11): DDX60, LRRFIP1, TP53BP1, MRE11, DHX36, DDX41, DHX9, SOX2, ZBP1, TLR9, AIM2
